Paper: PMC8794024
Source: Rummagene, which extracts columns of genes from supplementary tables. Genes are given as human symbols even where the study used another organism, and not in the table's order.

Column: mmc1.docx-0-Gene
Caption: Supplementary material
Genes (19): ASXL1, GATA1, IDH1, JAK2, KRAS, BCOR, FLT3, GATA2, NRAS, ABL1, EZH2, SF3B1, NPM1, TET2, RUNX1, DNMT3A, TP53, IDH2, CBL
